Paper: PMC4700770
Source: Rummagene, which extracts columns of genes from supplementary tables. Genes are given as human symbols even where the study used another organism, and not in the table's order.

Column: main.nxml--Analyte
Caption: MMP7, TNF-α, and VEGF increased or decreased significantly during the freezing and thawing process (**Table 2**)  Concentration changes of analytes induced by repeated freezing and thawing of serum samples2 cycles (baseline)IFN-γIL-8IL-15IL-17AMMP7TNF-αVEGFVEGFR2
Genes (5): MMP7 KDR IL17A VEGFA IL15
